Paper: PMC12649396
Gene lists read by software from the paper's tables and supplementary files (Rummagene). Names were converted to human gene symbols, whatever the organism studied; row order is not kept.

Column: abm-19-5-abm-2025-0029.nxml-Table_3-SI_No
Genes (37): SLC8A1, VIM, HIC1, C9orf50, PCDH10, FLI1, KCNQ5, MYO1G, THBD, WIF1, TWIST1, BCAT1, NDRG4, SDC2, GRIA4, NGFR, SFRP1, EVC, BMP3, NPTX2, WNT5A, ALX4, RARB, PRIMA1, IRF2, ITGA4, FBN1, IKZF1, SFRP2, ZNF304, ZNF331, GATA5, ZNF132, SEPTIN9, ATXN1, RNF180, NPY

Column: abm-19-5-abm-2025-0029.nxml-Table_3-Markers_identified
Genes (5): SEPTIN9, AGBL4, SFMBT2, BCAT1, HAND1
